Paper: PMC13561374
Source: Rummagene, which extracts columns of genes from supplementary tables. Genes are given as human symbols even where the study used another organism, and not in the table's order.

Column: pone.0355902.s005.xlsx-DISCOVERY-ligand
Genes (22): ADM, ANGPTL2, ANGPTL4, ANXA1, COL14A1, COL1A1, FBN1, GRN, HBEGF, IGFBP3, IGFBP7, IL11, IL1B, IL6, JAG1, LIF, MIF, NAMPT, PLAU, SERPINE1, TGFB1, WNT5A

Column: pone.0355902.s005.xlsx-DISCOVERY-receptor
Genes (16): CALCRL, CD44, CD93, CDH11, CDH5, EGFR, FPR1, IL1R1, IL6ST, LRP2, MCAM, NOTCH4, PLAUR, SORT1, TGFBR2, TMEM219

Column: pone.0355902.s005.xlsx-DISCOVERY-pathway_name
Genes (16): CALCR, COL14A1, COL1A1, EGF, FBN1, GRN, IL11, IL1B, IL6, LIF, LIFR, MIF, NAMPT, PLAU, SERPINE1, WNT5A

Column: pone.0355902.s005.xlsx-VALIDATION-ligand
Genes (17): ADM, ANGPTL2, ANGPTL4, ANXA1, COL1A1, FBN1, GRN, HBEGF, IGFBP3, IGFBP7, IL1B, JAG1, MIF, NAMPT, PLAU, SERPINE1, TGFB1

Column: pone.0355902.s005.xlsx-VALIDATION-receptor
Genes (14): CALCRL, CD44, CD93, CDH11, CDH5, EGFR, FPR1, IL1R1, LRP2, NOTCH4, PLAUR, SORT1, TGFBR2, TMEM219

Column: pone.0355902.s005.xlsx-VALIDATION-pathway_name
Genes (10): CALCR, COL1A1, EGF, FBN1, GRN, IL1B, MIF, NAMPT, PLAU, SERPINE1

Column: pone.0355902.s007.xlsx-SIGNATURES-Supplementary_Table_S3_Specific_signatures_for_CAFs_and_Pericytes
Genes (30): ADAMTS12, ADAMTS2, BICC1, C7, COL12A1, COL1A1, COL5A1, COL6A2, COL6A3, COL7A1, CYP1B1, FAP, FBLN2, FBN1, FHL2, FRMD6, GPX8, IGFBP4, IL1R1, INHBA, LOXL2, LTBP1, LTBP2, MSC, NBL1, OGN, PLAGL1, RCN3, STRA6, TPBG

Column: pone.0355902.s007.xlsx-SIGNATURES-Unnamed_1
Genes (21): ATP1A2, BGN, CALD1, CCDC3, CD248, COL4A1, COXFA4L2, GJA4, HES4, HIGD1B, LHFPL6, MYL6, NODAL, NOTCH3, OLFML3, RGS5, SEPTIN11, SLC38A11, TAGLN, THY1, UACA
